Source: Rummagene, which extracts columns of genes from supplementary tables. Genes are given as human symbols even where the study used another organism, and not in the table's order.

Genes (5): CLDN4, AGR2, HSP90AA1, KRT8, KRT18
Column: nsm.2020.0015.nxml--Drug_space
Caption: the rankings. We take a closer look at the highest ranked genes and pathways (**Table 2**)  Top 5 genes and biological pathways associated to drug response prediction-based feature importance in both drug and patient spacesHSP90AA1KRT8KRT18CLDN4AGR2Signal transductionTransport of small moleculesDegradation of the extracellular matrixResponse to elevated platelet cytosolic Ca2+

Paper: PMC8006589
